Paper: PMC5410269
Gene lists read by software from the paper's tables and supplementary files (Rummagene). Names were converted to human gene symbols, whatever the organism studied; row order is not kept.

Column: oncotarget-08-22863-s002.xlsx-Sheet1-Supplementary_table_3_Details_of_genotyping_methods
Caption: genotype frequencies see Supplementary Table 2. Primers, assays, and PCR conditions are reported in **Supplementary Table 3**
Genes (14): APEX1, ATM, ERCC1, ERCC2, EXO1, MGMT, MLH1, MSH2, MSH6, OGG1, PARP1, RAD51, XRCC1, XRCC3
